Source: Rummagene, which extracts columns of genes from supplementary tables. Genes are given as human symbols even where the study used another organism, and not in the table's order.

Genes (11): BHMT BHMT2 CBS MTHFD1 MTHFD2 MTHFR MTHFS MTR NOS3 SLC19A1 TYMS
Column: v1.xml-Table_2-Gene

Genes (10): BHMT BHMT2 FOLR1 FOLR2 MTHFD1 MTHFD2 MTHFR MTHFS MTRR NOS3
Column: v1.xml-Table_4-A_NHW

Genes (8): BHMT CBS FOLR2 MTHFD1 MTHFS MTRR SLC19A1 TYMS
Column: v1.xml-Table_4-Unnamed_2

Genes (13): BHMT BHMT2 CBS FOLR2 MTHFD1 MTHFD2 MTHFR MTHFS MTR MTRR NOS3 SLC19A1 TYMS
Column: v1.xml-Table_6-Gene

Paper: PMC4098909
